Paper: PMC3662613
Source: Rummagene, which extracts columns of genes from supplementary tables. Genes are given as human symbols even where the study used another organism, and not in the table's order.

Column: cmdc0008-0297-sd2.xls-Protein_Kinase_SUMMARY-Unnamed_0
Genes (116): PLK1, CDK11A, NEK4, ATM, CDK16, NEK1, MET, IRAK1, MTOR, MARK2, CASK, ULK3, EIF2AK3, CHEK2, STK11, CSNK1A1, ATR, PKD2, CDK9, MST1, MAP2K3, MAP2K4, PRKAA2, CDK2, MAP3K11, MAP3K10, STK32C, ARAF, MAST3, MAP3K21, EGFR, CDK5, MAP3K20, MAP3K5, NEK7, TLK1, STK25, GCK, STK10, MAP4K5, MAP2K6, STK38L, MAP3K2, PIK3CB, MAP3K3, SLK, LATS2, CDK12, NEK9, BCKDK, FYN, PIK3CA, PKN2, PRKDC, TAOK2, TLK2, FER, MLKL, MARK3, STK24, PIP4K2B, EIF2AK2, MAP3K9, PKN1, PIP4K2C, NEK8, CDK20, TP53RK, CHEK1, LYN, MAP3K4, MAPKAPK3, STK3, PIKFYVE, ILK, LATS1, PIP4K2A, MST1R, CDK17, ITPK1, MAP2K5, CDK14, STK26, TBK1, CDK10, BRAF, CLK2, NEK3, GSK3A, AURKB, PDK1, SMG1, ROCK1, GRK2, ERN1, TNK2, IRAK4, SNRK, RIPK2, NPR2, OSR1, GSK3B, AGK, MASTL, ULK1, PRKAA1, SRC, SGK3, PI4KB, CDK7, SRPK1, CSK, PIK3C3, PTK2, PKD1, PIK3C2B
